Source: Rummagene, which extracts columns of genes from supplementary tables. Genes are given as human symbols even where the study used another organism, and not in the table's order.

Genes (29): ALDH18A1, ANXA2, ANXA3, C1QA, C1QB, C1QC, C6orf58, CAPG, CIRBP, CNN3, COTL1, CRYAB, CTSA, DHRS1, ERVMER34-1, FABP7, FDPS, FLNA, GFAP, GRM1, HEXB, LGMN, MYH9, NPL, PCSK1, PENK, RBM3, SCG2, TYRP1
Column: 41598_2021_Article_86191.nxml--Protein
Caption: regulated in the label-free experiment were considered to be the most certain changes (Table **3**)  Significantly regulated proteins in both TMT-labeling and label-freeSqC1QBC1QCLGMNC1QALEG3DHRS1CAPGVIMEHEXBGFAPITB2LAT1MOESANXA3CATDCNN3HYEPCATBFLNACIRBPNPLTAGL2ITB14F2LRC8ALEG1S61A1COTL1PPGBANXA26PGDP5CSRBM3FABP7SYEPAPTMYH9ERMINRL6CRYABRL4HS105FPPSRL7HEMOA1AT1PCSK1BCLF1SCG2PENKNP1L5GRM1

Genes (1969): A2M, AAK1, AAMDC, ABCB7, ABCB8, ABCB9, ABCD2, ABCD3, ABCE1, ABCF1, ABCF2, ABCF3, ABHD4, ABI1, ABI2, ABR, ACAA1, ACACA, ACAD8, ACAD9, ACADL, ACADM, ACADS, ACAP2, ACAT1, ACBD3, ACBD6, ACLY, ACOT1, ACOT7, ACOT9, ACOX1, ACSF2, ACSF3, ACSL1, ACSL3, ACSL4, ACSL6, ACSS2, ACTA1, ACTB, ACTN1, ACTN2, ACTN4, ACY1, ACYP1, ACYP2, ADAR, ADCY5, ADCY9, ADD1, ADD2, ADGRB1, ADGRB2, ADGRL1, ADGRL3, ADH5, ADHFE1, ADK, ADPRH, ADRM1, AFG1L, AGAP1, AGAP2, AGAP3, AGFG1, AGFG2, AGK, AGO1, AGO2, AGPS, AGRN, AHCY, AHI1, AHSA1, AHSG, AIDA, AIF1, AIFM1, AIMP1, AIP, AKAP5, AKAP9, AKR1C3, AKT1, AKT2, AKT3, ALCAM, ALDH18A1, ALDH2, ALDH5A1, ALDOA, ALDOC, ALG2, ALYREF, AMD1, AMER2, AMPD2, AMPD3, AMPH, AMT, ANK1, ANK2, ANK3, ANLN, ANXA1, ANXA11, ANXA2, ANXA3, ANXA4, ANXA5, ANXA6, ANXA7, AP1B1, AP1G1, AP1M1, AP1S2, AP2A1, AP2A2, AP2B1, AP2M1, AP2S1, AP3B2, AP3D1, AP3M1, AP3M2, AP3S1, AP3S2, APBA1, APEH, APEX1, API5, APLP1, APLP2, APMAP, APOA1, APOA2, APOA4, APOBEC3H, APOE, APOO, AQP4, ARAF, ARCN1, ARF3, ARF4, ARF5, ARF6, ARIH2, ARL2, ARL3, ARL6, ARL6IP5, ARL8A, ARL8B, ARMC1, ARMC6, ARPC2, ARPC3, ARPC4, ARPC5, ARPIN, ARRB1, ARSA, ARSB, AS3MT, ASAH1, ASAP1, ASAP2, ASNS, ASPA, ASPH, ASTN1, ATAD1, ATCAY, ATF2, ATG3, ATG7, ATMIN, ATOX1, ATP5F1E, ATP5ME, ATP5MG, ATP5MK, ATP5PD, ATP5PF, ATP5PO, ATP6AP2, ATP6V0A1, ATP6V0C, ATP6V1D, ATP6V1F, ATRX, ATXN10, ATXN2, AVL9, BABAM2, BAD, BAG1, BAG2, BAG3, BAG4, BAG5, BAG6, BANF1, BASP1, BBS9, BCAP31, BCAR1, BCAS1, BCAS2, BCAS3, BCAT1, BCAT2, BCL7A, BCR, BDH1, BECN1, BIN1, BLMH, BLVRB, BOD1, BOLA1, BOLA2, BPHL, BPNT1, BPNT2, BRAF, BRCC3, BRK1, BRSK1, BRSK2, BSCL2, BSDC1, BSN, BTAF1, BTF3, BUB3, BZW1, C12orf57, C1QA, C1QB, C1QBP, C1QC, C1QL3, C6orf58, CAB39, CADM1, CADM2, CADM3, CADM4, CALB1, CALB2, CALR, CALU, CAMKV, CAND1, CAP1, CAP2, CAPG, CAPS2, CAPZB, CAVIN1, CAVIN2, CBR1, CBR3, CBR4, CBX3, CBX5, CCAR1, CCAR2, CCDC6, CCDC8, CCDC88A, CCDC9, CCM2, CCN6, CCS, CCSAP, CCT6A, CD180, CD2AP, CD34, CD47, CD68, CD81, CD82, CD9, CDC37, CDC42, CDC42BPA, CDC42BPB, CDC42EP1, CDC42EP4, CDC5L, CDH11, CDIPT, CDK14, CDK18, CDK5, CDKL5, CDS2, CDV3, CELF1, CELF2, CELF4, CENPV, CETN2, CFDP1, CGNL1, CHCHD4, CHD4, CHERP, CHGB, CHID1, CHL1, CHMP3, CHMP5, CHMP7, CHP1, CHTOP, CIAO1, CIC, CIRBP, CISD1, CISD2, CISD3, CKAP4, CKAP5, CLCN3, CLIC1, CLIC4, CLIC6, CLINT1, CLIP1, CLIP2, CLPB, CLPP, CLPX, CLSTN1, CLVS1, CLYBL, CMBL, CMC1, CMC4, CMPK2, CNBP, CNDP2, CNN3, CNOT1, CNOT2, CNPY2, CNPY3, CNPY4, CNR1, CNTN1, CNTN2, COA3, COA7, COASY, COCH, COMT, COPA, COPB1, COPB2, COPE, COPG1, COPS4, COPS5, COPS6, COPS7A, COPS7B, COPS8, COPZ1, COQ3, COQ5, COQ6, COQ7, COQ8A, COQ9, CORO6, CORO7, COTL1, COX17, COX5A, COX5B, COX6C, COX7B, COX7C, CPEB2, CPEB3, CPLX1, CPLX2, CPLX3, CPNE1, CPNE2, CPNE4, CPNE5, CPNE6, CPNE7, CPNE9, CPSF6, CPSF7, CPT1A, CPT1C, CPT2, CRADD, CREB1, CRIP1, CRIP2, CRK, CRKL, CROCC, CRTC1, CRYAB, CRYL1, CRYM, CSDC2, CSDE1, CSE1L, CSK, CSN2, CSN3, CSNK2B, CSPG4, CSPG5, CSRP1, CSTF2, CTBP1, CTDP1, CTSA, CUL1, CUL2, CUL3, CUL4B, CUL5, CUTA, CUTC, CWC15, CWC27, CYB5A, CYB5B, CYCS, CYGB, CYLD, CYP21A2, DAAM1, DAB1, DAB2, DAG1, DBNL, DCAF7, DCC, DCLK1, DCLK2, DCPS, DCTN1, DCTN2, DCTN3, DCTN4, DCTN5, DCTN6, DCUN1D1, DCXR, DDAH1, DDAH2, DDB1, DDHD2, DDI2, DDOST, DDX1, DDX17, DDX21, DDX3X, DDX42, DDX46, DDX5, DDX6, DECR1, DEK, DENR, DFFA, DGKB, DGKE, DGKG, DGKQ, DGKZ, DHDH, DHRS1, DHRS4, DHX15, DHX30, DHX9, DIP2A, DIP2B, DKC1, DKK3, DLD, DLG1, DLG2, DLG3, DLG4, DMD, DMWD, DMXL2, DNAJC19, DNAL1, DNM1L, DNM2, DNPEP, DOC2A, DOCK1, DOCK3, DOCK4, DPM1, DPP10, DPP3, DPP6, DPP8, DPY30, DR1, DRG2, DTD1, DTD2, DTNA, DUS3L, ECH1, ECI1, ECI2, ECPAS, ECSIT, EDF1, EEA1, EEF1A1, EEF1B2, EEF1D, EEF1G, EEF2, EFHD2, EFR3B, EHBP1, EHD1, EHD3, EHD4, EIF1, EIF2A, EIF3A, EIF3B, EIF3C, EIF3D, EIF3E, EIF3F, EIF3G, EIF3H, EIF3I, EIF3K, EIF3L, EIPR1, ELAVL1, ELMO2, ELOB, ELOC, ELP1, ELP3, EMC1, EMC10, EMC2, EMC7, EMC8, EMD, ENAH, ENPP2, ENPP6, ENSA, ENY2, EPDR1, EPHA4, EPHB2, EPN1, EPN2, EPS15, EPS8, ERC2, ERH, ERI3, ERP29, ERP44, ERVMER34-1, ESYT1, ETFA, ETFB, ETHE1, EVL, EWSR1, EXOC1, EXOC2, EXOC3, EXOC4, EXOC5, EXOC7, EXOC8, EXOG, FABP4, FABP5, FABP7, FAF2, FAHD1, FAIM, FARP1, FAS, FASTKD4, FBLL1, FBLN5, FBXO2, FBXO22, FBXO3, FBXO41, FDPS, FDX1, FEN1, FEZ1, FGF1, FGF12, FHIT, FHL1, FHL2, FIS1, FKBP2, FKBP3, FKBP4, FKBP5, FKBP8, FLII, FLNA, FLNB, FLOT1, FLOT2, FMNL1, FMNL2, FMR1, FN1, FN3K, FNBP1, FNTA, FOLH1, FOXK1, FOXK2, FRY, FSCN1, FSD1, FSD1L, FTO, FUBP1, FUS, FXN, FXR1, FXR2, FXYD7, FYN, G3BP1, G3BP2, G6PD, GAA, GAB1, GAK, GALK1, GALK2, GALNS, GAMT, GANAB, GAS7, GATC, GATD1, GATD3, GATM, GCAT, GCC1, GCC2, GCDH, GCSH, GDAP1, GDE1, GDPD1, GFAP, GFM1, GFOD1, GFPT1, GGA1, GGA2, GGA3, GGACT, GGCT, GGPS1, GGT7, GID8, GIGYF1, GIGYF2, GIPC1, GIT1, GLOD4, GLRX3, GLRX5, GLTP, GMFB, GMPPA, GMPPB, GMPR, GMPR2, GNA11, GNA13, GNAI1, GNAI2, GNAI3, GNAL, GNAO1, GNAQ, GNAZ, GNL1, GNS, GOPC, GORAB, GPC1, GPC4, GPD1L, GPD2, GPHN, GPM6A, GPM6B, GPRASP1, GPSM1, GPX1, GRB2, GREM1, GRHPR, GRIA1, GRIA2, GRIA3, GRIK4, GRIK5, GRIN1, GRM1, GRM2, GRM3, GRM5, GRM7, GRN, GSK3A, GSK3B, GSKIP, GSPT2, GSTA4, GSTK1, GSTM1, GSTM2, GSTM5, GSTO1, GSTP1, GSTZ1, GSX1, GTF2I, GYS1, H1-0, H2AC25, H2AX, H2AZ1, HABP4, HACD3, HACL2, HADHA, HADHB, HAGH, HAGHL, HAP1, HAX1, HCFC1, HCLS1, HCN1, HCN2, HDAC2, HDAC4, HDAC6, HDDC3, HDGF, HDHD2, HDHD3, HEBP1, HECW2, HEXA, HEXB, HGS, HIBCH, HINT1, HINT2, HINT3, HIP1, HIP1R, HK1, HKDC1, HMGA1, HMGB1, HMGB2, HMGB3, HMGCL, HMGN1, HMGN2, HMGN3, HMGN5, HMOX2, HNMT, HNRNPC, HNRNPD, HNRNPF, HNRNPK, HNRNPL, HNRNPM, HNRNPU, HOOK3, HPCA, HPRT1, HSBP1, HSCB, HSD17B10, HSDL1, HSDL2, HSPA5, HSPA9, HSPB1, HSPB8, HTRA1, HTRA2, HTT, HUWE1, HYOU1, HYPK, IAH1, ICA1, ICA1L, ICAM5, IDE, IDH3A, IDI1, IDS, IFT22, IFT74, IGBP1, IGFBP5, IGSF8, IKBKG, IL3RA, ILDR2, ILF2, ILF3, ILK, ILKAP, IMPA1, INF2, IPO5, IPO7, IPO9, IRGQ, ISCA1, ISCA2, ISCU, ISG15, ISLR2, ISOC1, IST1, ISYNA1, ITIH3, ITM2B, ITPA, ITPKA, ITPR1, ITSN1, ITSN2, IVD, JAM3, JPT1, KALRN, KCMF1, KCNA1, KCNA4, KCNC1, KHSRP, KIAA1217, KIF1A, KIF2A, KIF3A, KIF3B, KIF3C, KIF5A, KIF5B, KIF5C, KIFAP3, KIFBP, KLC1, KLC2, KNG1, KPNB1, KSR1, KTN1, KYAT3, L1CAM, LACTB, LAMA4, LAMB2, LAMC1, LAMP1, LARP1, LASP1, LAT2, LBH, LDHA, LDHB, LETM1, LGI1, LGI2, LGI3, LGMN, LHPP, LIMD2, LIMS1, LIN7A, LIN7B, LIN7C, LMAN1, LMAN2, LMNA, LMNB1, LMNB2, LMTK1, LMTK3, LRCH4, LRGUK, LRP1, LRRC7, LSAMP, LSM1, LSM12, LSM2, LSM3, LSM4, LSM6, LSM7, LSM8, LUC7L, LUZP1, LXN, LY6H, LYRM4, LYRM7, LZIC, LZTS3, MACF1, MADD, MAG, MAGI1, MAGI2, MAL2, MANF, MAP1A, MAP1B, MAP1S, MAP2, MAP4, MAP6, MAP7, MAP9, MAPK8IP3, MAPT, MARK1, MARK2, MARK3, MARK4, MAST1, MAT2B, MATR3, MBD2, MBD3, MBNL2, MBP, MCAT, MCCC1, MCCC2, MCEE, MCTS1, MCU, MEA1, MECP2, MECR, MEF2D, MESD, MFAP1, MFF, MFN2, MGLL, MGST3, MIA3, MIB1, MICOS13, MICU1, MICU3, MIEN1, MIF, MINK1, MLEC, MLF2, MLLT11, MMAB, MOB2, MOB4, MOBP, MOCS3, MOG, MOGS, MORN4, MPC1, MPC2, MPDZ, MPI, MPP2, MPP3, MPRIP, MRI1, MRTFB, MSI2, MSRA, MSRB2, MSTO1, MT-ATP8, MT-CO2, MT-CYB, MT3, MTA1, MTA2, MTAP, MTARC2, MTCH1, MTCH2, MTCL3, MTDH, MTFP1, MTMR1, MTMR9, MTOR, MTPN, MTURN, MTX1, MTX2, MVP, MYADM, MYCBP, MYEF2, MYG1, MYH10, MYH11, MYH14, MYH9, MYL4, MYL6, MYL6B, MYO1D, MYO5A, MYO6, MZT1, NAA10, NAA15, NAA35, NAAA, NACA, NAGA, NAGK, NAMPT, NASP, NAV1, NBEA, NCALD, NCAM1, NCAM2, NCAN, NCDN, NCEH1, NCK1, NCK2, NCKAP1, NCOA5, NCS1, NDEL1, NDRG1, NDRG2, NDRG3, NDRG4, NDUFAF1, NEBL, NECTIN1, NEDD4, NEDD8, NEFH, NEFL, NEFM, NEGR1, NELL2, NENF, NEO1, NF1, NFASC, NFS1, NFU1, NGEF, NHP2, NHSL2, NID1, NID2, NISCH, NIT1, NIT2, NLGN2, NLGN3, NME1, NME2, NMT1, NMT2, NOD2, NOL3, NOM1, NOMO1, NONO, NOP56, NOP58, NOS1, NOVA1, NPC2, NPL, NPLOC4, NPM1, NPTN, NPTX1, NPTX2, NPTXR, NPY, NQO1, NQO2, NRBP2, NRCAM, NRDC, NRN1, NSF, NT5C, NT5M, NTM, NTRK2, NUBP2, NUCB1, NUCB2, NUCKS1, NUDC, NUDT16L1, NUDT21, NUDT3, NUDT5, NUDT9, NUFIP2, NUMB, NUMBL, NUP35, NUP50, NUP54, NUP58, NUP62, NUP93, NUP98, NUTF2, NXF1, OAT, OCRL, OGA, OGFR, OGT, OLA1, OLFM1, OLFM2, OMG, OMP, OPA1, OPA3, OPHN1, OPLAH, ORC3, OS9, OSBP, OSCP1, OSGEP, OTUB1, OXLD1, OXR1, OXSM, OXSR1, P4HB, PA2G4, PABPC1, PABPN1, PACS1, PADI2, PAFAH1B1, PAIP1, PAK1, PAK2, PAK3, PAK5, PALM, PALM2AKAP2, PALMD, PALS1, PAM16, PANK4, PARK7, PARVA, PBDC1, PCBP1, PCBP2, PCBP3, PCCA, PCCB, PCLO, PCNP, PCP2, PCP4, PCSK1, PCSK2, PDCD5, PDCD6, PDCL3, PDE1A, PDE1B, PDE2A, PDE4A, PDE4D, PDE6D, PDIA3, PDIA4, PDIA6, PDK1, PDK2, PDK3, PDP1, PDPK1, PDPN, PDPR, PDXK, PDYN, PEA15, PEBP1, PEF1, PEG3, PELO, PENK, PEPD, PEX14, PEX19, PEX5L, PFDN1, PFDN2, PFDN5, PFDN6, PGAM1, PGAM2, PGAM5, PGK1, PGM1, PGM2, PGM3, PGP, PHAX, PHB1, PHB2, PHF5A, PHGDH, PHPT1, PICK1, PIGS, PIK3R2, PIMREG, PIN1, PIN4, PIR, PJA1, PKP4, PLCB1, PLCB3, PLCD1, PLCG1, PLCH2, PLCL1, PLCL2, PLD3, PLEC, PLIN1, PLIN3, PLIN4, PLPBP, PLPP3, PLPPR1, PLPPR3, PLPPR4, PLRG1, PLTP, PMCH, PMM1, PMPCB, PNKD, PNPO, PNPT1, POLDIP3, POLR2B, POLR2C, POLR2D, PON2, PPIA, PPIB, PPID, PPIF, PPIL1, PPIL2, PPM1A, PPM1E, PPM1F, PPM1G, PPM1H, PPME1, PPOX, PPP1CA, PPP1CB, PPP1R12A, PPP1R12B, PPP1R13B, PPP1R2, PPP1R3A, PPP2R1A, PPP5C, PPP6R3, PPT1, PQBP1, PRAF2, PRDX1, PRDX2, PRDX3, PRDX4, PRDX5, PRDX6, PRELID3A, PREP, PREX1, PRG4, PRKRA, PRMT1, PRPF19, PRPF3, PRPF31, PRPS1, PRPS2, PRRC1, PRRT1, PRRT2, PRRT3, PRUNE1, PSD, PSD3, PSIP1, PSMD1, PSMD2, PSMD3, PSMD4, PSMD5, PSMD6, PSMD7, PSMD8, PSMD9, PSME1, PSME3, PSMF1, PSPC1, PTBP1, PTBP2, PTF1A, PTGDS, PTGES2, PTGR2, PTGR3, PTH2, PTK2, PTK2B, PTMA, PTMS, PTN, PTPA, PTPRA, PTPRC, PTPRD, PTPRF, PTPRK, PTPRN, PTPRS, PTPRT, PTS, PUF60, PUM1, PUM2, PURA, PURB, PURG, PYCR2, PYGB, PYGM, PYM1, QDPR, QKI, RAB10, RAB12, RAB14, RAB15, RAB18, RAB1A, RAB1B, RAB21, RAB23, RAB24, RAB2A, RAB30, RAB35, RAB3A, RAB3B, RAB3C, RAB4B, RAB5A, RAB5B, RAB5C, RAB6A, RAB6B, RAB7A, RAB8A, RAB8B, RAB9B, RABL6, RAC1, RAC3, RAD21, RALA, RALY, RAN, RAP1A, RAP1B, RAP2A, RAP2B, RASA3, RBBP4, RBBP7, RBBP9, RBM10, RBM12, RBM14, RBM17, RBM25, RBM26, RBM27, RBM3, RBM39, RBM42, RBP1, RBP2, RCAN1, RCC1, RCC2, RCN1, RCN2, RDH14, REEP2, REEP5, REPS1, REPS2, RFK, RGS10, RGS11, RGS12, RGS14, RGS6, RGS7, RGS9, RHEB, RHOA, RHOB, RHOG, RHOT1, RIC8A, RIDA, RIMS1, RIMS2, RIN1, RLBP1, RMDN3, RNF14, RNF20, RNPS1, RO60, ROBO2, ROCK2, ROGDI, ROMO1, RP2, RPE, RPN1, RPN2, RRAGA, RRAGC, RRAS, RRBP1, RSU1, RTCA, RTCB, RTF1, RTN1, RTN3, RTN4, RUFY3, RWDD1, RWDD4, RYR2, S100A6, S100B, S1PR1, SACM1L, SAE1, SAFB, SAMM50, SAP18, SAR1B, SARDH, SARM1, SARNP, SART3, SBDS, SBF1, SCAI, SCG2, SCG3, SCLY, SCN1B, SCN2A, SCN2B, SCN9A, SCO1, SCOC, SCP2, SCPEP1, SCRN1, SCRN3, SCYL1, SCYL2, SDHA, SDHB, SEC13, SELENOF, SELENOM, SELENOO, SEPTIN3, SEPTIN4, SEPTIN6, SEPTIN7, SEPTIN8, SEPTIN9, SET, SETD3, SETD7, SEZ6, SF3A1, SF3A2, SF3A3, SF3B1, SF3B3, SF3B4, SF3B5, SF3B6, SFPQ, SFR1, SFXN1, SFXN3, SFXN5, SGIP1, SGPL1, SGSM1, SGTA, SGTB, SH2B1, SH2D5, SHD, SHOC2, SIK3, SIKE1, SIRPA, SKIC8, SKP1, SLC12A7, SLC1A4, SLC25A10, SLC25A6, SLC30A3, SLC32A1, SLC44A1, SLC44A2, SLIRP, SLK, SLMAP, SLTM, SMAP1, SMAP2, SMARCB1, SMC1A, SMC3, SMCR8, SMDT1, SMG7, SMS, SMU1, SMYD5, SNAP91, SND1, SNF8, SNPH, SNRPA, SNRPD1, SNRPD2, SNRPD3, SNTA1, SNW1, SNX1, SNX12, SNX16, SNX2, SNX27, SNX3, SNX30, SNX32, SNX4, SNX5, SNX6, SON, SORBS3, SPAG1, SPAG7, SPAG9, SPART, SPAST, SPECC1, SPEG, SPG7, SPIN1, SPON1, SPRY4, SPTBN1, SRA1, SRC, SRP14, SRP54, SRP68, SRPK2, SRR, SRRM1, SRRM2, SRRT, SRSF1, SRSF2, SRSF3, SRSF4, SRSF5, SRSF7, SRSF9, SSBP1, SSRP1, STAC2, STAM, STAT3, STAU1, STIM1, STIM2, STIP1, STK24, STK39, STMN1, STMN3, STPG2, STRAP, STRBP, STRN, STRN3, STRN4, STT3B, STUB1, STUM, STX12, STX1A, STX1B, STX6, STX7, STX8, SUGT1, SUMO1, SUMO2, SUMO3, SUOX, SUPT5H, SV2A, SV2B, SVIP, SVOP, SWI5, SYAP1, SYF2, SYK, SYN1, SYN2, SYN3, SYNC, SYNE1, SYNJ1, SYNPO, SYNPR, SYNRG, SYT1, SYT12, SYT2, SYT5, SYT7, TAB1, TACC1, TACO1, TAMM41, TANC2, TAOK1, TAOK2, TBCA, TBCB, TBCC, TBCEL, TBR1, TCEA1, TDRKH, TECR, TENM2, TENM4, TF, TFAM, TFE3, TFRC, TGM1, TGM2, THEM4, THEM6, THOC2, THOP1, THTPA, THY1, THYN1, TIA1, TIAL1, TIAM2, TIMM10, TIMM13, TIMM22, TIMM23, TIMM44, TIMM50, TIMM8B, TIMM9, TIPRL, TJP2, TKT, TLN1, TLN2, TMED2, TMED8, TMED9, TMOD1, TMOD2, TMOD3, TMX2, TMX3, TMX4, TNIK, TNPO2, TNPO3, TOM1, TOMM20, TOMM22, TOMM34, TOMM40, TOMM6, TOP1, TOP2B, TOR1A, TPD52, TPD52L1, TPD52L2, TPM1, TPM2, TPM3, TPM4, TPP1, TPP2, TPPP, TPPP3, TPR, TPRG1L, TPT1, TRA2A, TRA2B, TRAF3, TRAP1, TRAPPC14, TRIM2, TRIM28, TRIM3, TRIM9, TRIO, TRNT1, TSC2, TSFM, TSLIG1, TSN, TSNAX, TSPAN2, TSR2, TSTD3P, TTBK1, TTC1, TTC19, TTC9, TTL, TTYH1, TTYH3, TUFM, TUSC2, TWF1, TWF2, TXNL1, TXNRD1, TXNRD2, TYRP1, U2AF1, U2AF2, U2SURP, UAP1, UBA1, UBA3, UBA5, UBA6, UBAC1, UBAP1, UBE2B, UBE2H, UBE2I, UBE2K, UBE2M, UBE2N, UBE2O, UBE2Z, UBE3A, UBE3C, UBFD1, UBL4A, UBL7, UBQLN2, UBR4, UBXN1, UBXN4, UBXN6, UCHL1, UCHL3, UCHL5, UCK1, UCKL1, UFC1, UFD1, UFM1, UMPS, UPF1, UQCC2, UQCR10, UQCRB, UQCRC1, UQCRC2, UQCRH, UQCRQ, USO1, USP9X, VAMP1, VAMP2, VAPA, VAPB, VASP, VAT1, VAT1L, VBP1, VCAM1, VCAN, VDAC1, VDAC2, VDAC3, VHL, VIPAS39, VPS11, VPS18, VPS25, VPS28, VPS29, VPS35, VPS36, VPS41, VPS45, VPS4A, VPS4B, VPS51, VPS52, VPS53, VPS72, VSX2, VTA1, VTI1A, VTI1B, VWA8, WASF1, WASF2, WASF3, WASHC1, WASL, WBP11, WBP2, WDFY3, WDR1, WDR13, WDR20, WDR37, WDR41, WDR44, WDR47, WDR48, WDR54, WDR7, WDR77, WDR81, WDR82, WFS1, WIPF1, WIPF2, WIPF3, WIPI2, WNK1, WNK2, XPO1, XPO7, XRN2, YAP1, YKT6, YLPM1, YRDC, ZFR, ZFYVE19, ZMAT2, ZPR1, ZWINT, ZYX
Column: 41598_2021_86191_MOESM4_ESM.xlsx-TMT_data_Label-free_if_found-Unnamed_2
Caption: Proteome Discoverer v**1**  Supplementary Dataset 1

Paper: PMC8010076
